Paper: PMC7072728
Source: Rummagene, which extracts columns of genes from supplementary tables. Genes are given as human symbols even where the study used another organism, and not in the table's order.

Column: cells-09-00513.nxml--FC
Caption: to its involvement in crosstalk with other angiogenic-regulating genes triggered by H. pylori infection (**Table 2**)  Angiogenic genes altered in the context of EPHA2-silencing comparing infected with uninfected siEPHA2_I/siEPHA2_U for fold-changes of ≤0.5 and ≥1.5Pro-AngiogenicEGFHGFIGFBP1IGFBP2IL1B/IL1F2NRG1B1/HRG1B1PTX3/TSG14TYMP/PD-ECGFAnti-angiogenic factorsADAMTSL1TIMP1TIMP4SERPINF1
Genes (8): IGFBP1 ADAMTSL1 TIMP4 EGF TIMP1 IGFBP2 HGF SERPINF1
